Paper: PMC7716944
Source: Rummagene, which extracts columns of genes from supplementary tables. Genes are given as human symbols even where the study used another organism, and not in the table's order.

Column: 395_2020_833_MOESM1_ESM.xlsx-Matrix8-Unnamed_2
Caption: Supplementary file1 (XLSX 76 KB)
Genes (37): AHNAK, AKR1A1, ANXA1, ANXA5, ARHGDIA, B2M, CALR, CAPRIN1, CAVIN2, CFL1, CLTC, FLRT2, FN1, GOLM1, HHIP, HSP90AB1, ICAM2, IGFBP2, IQGAP1, LAMB1, MAPRE1, MCAM, MMP14, MSN, MYH9, MYOF, PDCD6IP, PLS3, PROCR, PTPRF, RACK1, RPS3, SPTBN1, THBS1, TLN1, VWF, ZYX
